Source: Rummagene, which extracts columns of genes from supplementary tables. Genes are given as human symbols even where the study used another organism, and not in the table's order.

Genes (6): MFN2, MFN1, CNN1, TAGLN, NOTCH1, MFF
Column: elife-69310-supp1.doc-1-Antibody
Caption: 59.3 years; range: 43–72 years; four males. The patients’ basic information is available in **Supplementary file 1a**  Supplementary information table 1.(a) Clinical characteristics of the patients. (b) Primary antibodies used for western blotting and immunohistochemistry. (c) The enriched canonical pathways identified by ingenuity pathway analysis (IPA). (d) Differential protein expression of mitochondrial dysfunction and oxidative phosphorylation pathways between non-diseased and BAV-TAA tissues. (e) Clinical Characteristics of the p-HAoSMCs from BAV-TAA patients

Genes (11): ATP5F1E, MAOA, NDUFV1, NDUFB11, TXNRD2, NDUFB3, ATP5F1A, COX5B, MT-ND3, NDUFB7, ATP5PF
Column: elife-69310-supp1.doc-3-Gene_symbol

Paper: PMC8451027
